Paper: PMC13686575
Source: Rummagene, which extracts columns of genes from supplementary tables. Genes are given as human symbols even where the study used another organism, and not in the table's order.

Column: AJI-96-e70334-s004.xlsx-Sheet1-Unnamed_1
Genes (16): CD101, ENTPD1, KLRB1, CTLA4, CCR7, CCR5, ITGAE, CCR6, CD8A, CD38, CD69, CXCR3, IL7R, TBX21, PTPRC, FOXP3
